Paper: PMC8115394
Source: Rummagene, which extracts columns of genes from supplementary tables. Genes are given as human symbols even where the study used another organism, and not in the table's order.

Column: mmc4.xlsx-A-Table_S3_Differential_expression_results_for_all_myeloid_clusters_TAM-related_gene_signatures_and_published_gene_signatures_for_GSEA_Related_to_Figure_3
Caption: five clusters of TAMs, which expressed a diverse host of immunomodulatory genes (Figures 3A–3C; **Table S3**)  Table S3. Differential expression results for all myeloid clusters, TAM-related gene signatures, and published gene signatures for GSEA, related to Figure 3
Genes (1571): A2M, ABCA1, ABI3, ABRACL, ACAA1, ACAP1, ACOT7, ACP2, ACP5, ACTB, ACTG1, ACTL6A, ACTN4, ACTR3, ADA, ADAM28, ADAM8, ADAMDEC1, ADAP2, ADAR, ADGRE2, ADGRE5, AGTRAP, AIF1, AK2, AKR1A1, AKR1B1, ALDH1A1, ALDH2, ALOX5AP, ANAPC11, ANAPC15, ANAPC16, ANKRD12, ANKRD22, ANKRD44, ANLN, ANP32B, ANP32E, ANXA2, ANXA4, ANXA6, AP1S2, AP2A1, AP2A2, AP2S1, APEX1, APLP2, APOBEC3A, APOBEC3C, APOC1, APOE, APOL2, APOL3, APOL6, APP, APRT, ARF6, ARGLU1, ARHGAP11A, ARHGAP27, ARHGDIA, ARHGDIB, ARHGEF1, ARL2, ARL4A, ARL4C, ARL6IP1, ARL6IP4, ARLN, ARPC1B, ARPC2, ARPC3, ARPC5, ARRB2, ASAH1, ASAP1, ASB2, ASF1B, ASGR1, ASPH, ASPM, ATAD2, ATAD5, ATF5, ATG101, ATG16L2, ATG3, ATOX1, ATP2B1, ATP5F1D, ATP5F1E, ATP5MC2, ATP5MC3, ATP5ME, ATP5MF, ATP5MJ, ATP5PF, ATP6V1F, AURKA, AURKB, AXL, B2M, BABAM1, BANF1, BARD1, BASP1, BATF3, BAZ1A, BCAP31, BCL11A, BCL2A1, BCL2L11, BCL2L12, BCL7C, BID, BIN1, BIN2, BIRC3, BIRC5, BLOC1S1, BLVRA, BLVRB, BMP2K, BNIP3, BOLA3, BRCA1, BRCA2, BRI3, BRI3BP, BST2, BTF3, BTG1, BTG2, BTG3, BTK, BTLA, BUB1, BUB3, BUD23, C19orf25, C19orf38, C1QA, C1QB, C1QBP, C1QC, C1orf162, C1orf21, C1orf54, C1orf56, C2, C21orf58, C3, C3AR1, C5AR1, C9orf72, CACUL1, CACYBP, CALHM6, CALM1, CALM2, CALM3, CALR, CAMK1, CAP1, CAPG, CAPN2, CAPZA1, CAPZB, CARD16, CARHSP1, CASP1, CASP4, CAT, CBFB, CBR1, CBR3, CBX3, CBX5, CCDC12, CCDC124, CCDC14, CCDC167, CCDC18, CCDC186, CCDC34, CCDC88A, CCL2, CCL3, CCNA2, CCNB1, CCNB2, CCND1, CCND3, CCNDBP1, CCNF, CCNG2, CCNI, CCNL1, CCT2, CCT5, CCT8, CD14, CD163, CD180, CD1C, CD1D, CD1E, CD300E, CD300LF, CD36, CD37, CD38, CD40, CD44, CD48, CD52, CD55, CD59, CD63, CD68, CD72, CD74, CD79B, CD81, CD83, CD84, CD9, CD99, CDC20, CDC25B, CDC42, CDC42EP3, CDC42SE1, CDCA3, CDCA4, CDCA5, CDCA8, CDH23, CDK1, CDK2AP2, CDK4, CDKN1A, CDKN1C, CDKN2C, CDKN3, CDT1, CEBPB, CEBPD, CELF2, CENPA, CENPE, CENPF, CENPH, CENPK, CENPM, CENPN, CENPU, CENPW, CENPX, CEP55, CFD, CFL1, CFLAR, CHCHD2, CHCHD6, CHEK1, CHP1, CIP2A, CIRBP, CKAP2, CKAP2L, CKAP5, CKLF, CKS1B, CKS2, CLEC10A, CLEC12A, CLEC4E, CLEC5A, CLEC7A, CLEC9A, CLIC2, CLIC3, CLNK, CLNS1A, CLSPN, CLTA, CMC2, CMSS1, CMTM6, CNDP2, CNIH4, CNN2, COMMD4, COMMD6, COPRS, COPS3, COQ2, CORO1A, CORO1C, COTL1, COX17, COX20, COX5A, COX6A1, COX6B1, COX7A2, COX7B, COX7C, COX8A, COXFA4L3, CPM, CPNE3, CPPED1, CPVL, CREBL2, CREG1, CREM, CRIP1, CSF1R, CSF2RA, CSF3R, CSK, CST3, CST7, CSTA, CSTB, CTCF, CTSA, CTSB, CTSC, CTSD, CTSH, CTSL, CTSS, CTSZ, CUX1, CX3CR1, CXCL10, CXCL11, CXCL12, CXCL9, CXCR3, CXCR4, CYB5R3, CYBA, CYBB, CYCS, CYP27A1, CYRIA, CYSTM1, CYTIP, DAB2, DAPP1, DAXX, DAZAP2, DBF4, DBI, DBNL, DCK, DCPS, DCTN3, DCTPP1, DCXR, DDIT4, DDX39A, DDX5, DEK, DENND10, DENND1B, DEPDC1, DEPDC1B, DHFR, DLGAP5, DNAJB1, DNAJC4, DNAJC8, DNAJC9, DNASE1L3, DNASE2, DNMT1, DOCK4, DOCK5, DOK2, DPEP2, DPM2, DRAM1, DRAP1, DSN1, DSTN, DTYMK, DUSP1, DUSP6, DUT, DYNC2I2, DYNLL1, DYNLT1, EBI3, EBP, EEF1A1, EEF1B2, EEF1D, EEF2, EHD4, EIF1, EIF1AX, EIF2S3, EIF3D, EIF3E, EIF3F, EIF3G, EIF3H, EIF3K, EIF3L, EIF3M, EIF4A2, EIF4A3, EIF4E, EIF4EBP1, EIF5A, EIF5B, ELAVL1, ELL2, ELMO1, ELOB, ELOC, ELOVL5, EMC9, EMP3, ENO1, ENSA, ENTPD1, ENY2, EPB41L2, EPSTI1, ERH, ESCO2, ETS2, ETV6, EVI2B, EVL, EZH2, F13A1, FABP3, FABP5, FADS1, FAM110A, FAM111A, FAM111B, FANCI, FAU, FBL, FBP1, FBXO5, FCER1A, FCER1G, FCGBP, FCGR1A, FCGR2A, FCGR2B, FCGR3A, FCGRT, FCHO2, FCN1, FDPS, FDX1, FEN1, FGD2, FGL2, FGR, FILIP1L, FKBP1A, FKBP3, FLI1, FLNA, FLT3, FMNL1, FMNL2, FN1, FNBP1, FNIP2, FOLR2, FOS, FOSB, FOXM1, FOXP1, FPR1, FRMD4A, FTH1, FTL, FUCA1, FUS, FYB1, G3BP2, GABARAPL2, GADD45B, GAL3ST4, GALM, GAPDH, GAPT, GAS6, GBP1, GBP2, GBP4, GBP5, GCA, GCH1, GCHFR, GCSAM, GDI2, GGCT, GGH, GGTA1, GIMAP1, GIMAP2, GIMAP4, GIMAP7, GINS2, GLIPR1, GLRX5, GLUL, GM2A, GMFG, GMNN, GNB2, GNG2, GNG7, GOLIM4, GPBAR1, GPNMB, GPR155, GPR34, GPR65, GPSM2, GPSM3, GRINA, GRK2, GRN, GSN, GSTK1, GSTO1, GSTP1, GTF2A2, GTF3C6, GTSE1, GYPC, GZMB, H1-10, H2AC18, H2AX, H2AZ1, H2AZ2, H3-3A, H3-3B, H4C3, HACD4, HADH, HAMP, HAPLN3, HAT1, HAUS1, HCK, HCLS1, HCST, HDAC2, HDGF, HELLS, HERPUD1, HES4, HEXA, HHEX, HIF1A, HIGD2A, HINT1, HIRIP3, HJURP, HK2, HLA-A, HLA-B, HLA-C, HLA-DMA, HLA-DMB, HLA-DOA, HLA-DOB, HLA-DPA1, HLA-DPB1, HLA-DQA1, HLA-DQA2, HLA-DQB1, HLA-DRA, HLA-DRB1, HLA-DRB5, HLA-E, HLA-F, HMG20B, HMGA1, HMGB1, HMGB2, HMGB3, HMGN1, HMGN2, HMGN3, HMMR, HMOX1, HNRNPA0, HNRNPA1, HNRNPA1L3, HNRNPA2B1, HNRNPA3, HNRNPAB, HNRNPD, HNRNPDL, HNRNPF, HNRNPH1, HNRNPK, HNRNPM, HNRNPR, HNRNPU, HP1BP3, HPRT1, HSBP1, HSD17B11, HSD17B14, HSH2D, HSP90AA1, HSP90B1, HSPA1A, HSPA1B, HSPA8, HSPB1, HSPD1, HSPE1, HSPH1, HTRA1, ICAM1, ICAM2, ICAM3, ID2, IDH2, IDH3A, IDO1, IER2, IER5, IFI16, IFI27, IFI35, IFI44L, IFI6, IFIT1, IFIT2, IFIT3, IFITM1, IFITM2, IFITM3, IFNGR1, IFNGR2, IFT20, IFT25, IGF1, IGF2R, IGSF6, IKZF1, IL13RA1, IL16, IL18, IL1B, IL2RA, IL2RG, IL32, IL4I1, ILF2, ILF3, IMMP1L, IMPDH2, INSIG1, IRAK3, IRF1, IRF2, IRF7, IRF8, ISCU, ISG15, ISG20, ITGA4, ITGAE, ITGAL, ITGAV, ITGB1BP1, ITGB3BP, ITM2B, ITM2C, IVNS1ABP, JAML, JPT1, JUN, JUNB, JUND, KCNE3, KCNK6, KCNMA1, KCNMB1, KHDRBS1, KIF11, KIF14, KIF20A, KIF20B, KIF22, KIF23, KIF2A, KIF2C, KIF5B, KIFC1, KLF2, KLF4, KLF6, KLHDC8B, KNL1, KNSTRN, KPNA2, KPNB1, KRT10, KTN1, KYNU, LACTB, LAIR1, LAMP1, LAMTOR4, LAP3, LAPTM4A, LAT2, LBR, LCP1, LDHA, LDHB, LDLRAD4, LGALS1, LGALS2, LGALS3, LGALS3BP, LGMN, LHFPL2, LIG1, LILRA1, LILRA2, LILRA4, LILRA5, LILRB1, LILRB2, LILRB4, LIMD2, LIPA, LMNA, LMNB1, LMNB2, LPAR6, LRP1, LRRC25, LRRC59, LRRFIP1, LSM2, LSM3, LSM4, LSM5, LSM6, LSM8, LSP1, LST1, LTA4H, LTB, LTC4S, LUC7L3, LY6E, LY96, LYL1, LYN, LYRM4, LYST, LYZ, MACROH2A1, MAD2L1, MAF, MAFB, MAGOHB, MANF, MAP2K3, MAP3K1, MAP3K13, MAPK1, MAPKAPK3, MARCKS, MARCKSL1, MARCO, MAZ, MBD2, MCM3, MCM4, MCM5, MCM6, MCM7, MCOLN2, MDK, MEF2C, MELK, MFSD1, MGLL, MGST3, MICOS10, MIEN1, MIF, MIS18BP1, MKI67, MKRN1, MMP14, MND1, MNDA, MPEG1, MPG, MPP1, MRPL12, MRPL14, MRPL17, MRPL18, MRPL27, MRPL37, MRPL51, MRPL57, MRPS6, MS4A4A, MS4A6A, MS4A7, MSN, MSR1, MT-ATP6, MT-CO1, MT-CO2, MT-CO3, MT-CYB, MT-ND1, MT-ND2, MT-ND3, MT-ND4, MT-ND5, MT-ND6, MT1E, MT1F, MT1X, MT2A, MTDH, MTPN, MTSS1, MX1, MX2, MXD3, MYBL2, MYD88, MYH9, MYL12A, MYL12B, MYL6, MYO1F, MYO1G, MZT1, MZT2A, MZT2B, N4BP2L2, NAA38, NAAA, NABP2, NACA, NAGK, NAP1L1, NASP, NCAPD2, NCAPG, NCAPG2, NCAPH, NCF2, NDC80, NDRG2, NDUFA6, NDUFAF3, NDUFAF8, NDUFB11, NDUFC2, NDUFS8, NDUFV2, NEDD8, NEK2, NET1, NFKBIA, NFKBIZ, NHP2, NINJ1, NKG7, NKTR, NME1, NME4, NMI, NOP10, NOP53, NOP56, NOPCHAP1, NOTCH2, NPC2, NPL, NPM1, NR1H3, NR4A1, NRM, NRP2, NSD2, NSMCE1, NT5C3A, NUB1, NUCKS1, NUCLEOLIN, NUDT1, NUDT21, NUDT5, NUF2, NUP210, NUP214, NUPR1, NUSAP1, NUTF2, OAS1, OAS3, OAZ1, OCIAD2, OFD1, OGFRL1, OIP5, OLFML3, OLR1, ORC6, OTOA, OTULINL, P2RY13, P2RY14, P2RY6, P4HB, PA2G4, PABPC1, PADI2, PAFAH1B3, PAG1, PAICS, PAK1, PAPOLA, PARK7, PARP1, PARP14, PAXX, PCGF5, PCLAF, PCNA, PDAP1, PDE4DIP, PDIA3, PDIA6, PDK4, PDLIM2, PDLIM7, PEA15, PET100, PFDN2, PFDN5, PFKFB3, PFKL, PFN1, PGAM1, PGK1, PGP, PHACTR1, PHB1, PHF19, PHF5A, PIF1, PIK3AP1, PILRA, PIM2, PIMREG, PIN1, PKD2L1, PKIB, PKM, PKMYT1, PKN1, PLA2G7, PLAAT3, PLAAT4, PLAC8, PLAU, PLD3, PLD4, PLEK, PLEKHO1, PLIN2, PLK1, PLP2, PLPP1, PLTP, PMP22, PMVK, PNISR, PNRC2, POLE3, POLE4, POLR2K, POLR2L, POMP, POU2F2, PPA1, PPDPF, PPHLN1, PPIA, PPIF, PPIH, PPM1G, PPM1J, PPM1K, PPP1CA, PPP1CC, PPP1R12A, PPP1R14A, PPP1R14B, PPP1R15A, PPT1, PRADC1, PRAM1, PRC1, PRCP, PRDX1, PRDX2, PRDX3, PRELID1, PRIM1, PRKAR1A, PRKCB, PRMT9, PRPS2, PRR11, PRR13, PRXL2A, PSAP, PSIP1, PSMA2, PSMA3, PSMA4, PSMB10, PSMB2, PSMB3, PSMB6, PSMB8, PSMB9, PSMC3, PSMC5, PSMD14, PSMD2, PSMD7, PSME1, PSME2, PTGES2, PTGES3, PTMA, PTMS, PTP4A2, PTP4A3, PTPN2, PTPN6, PTPN7, PTPRC, PTPRE, PTRHD1, PTTG1, PXMP2, PYCARD, RAB10, RAB11FIP1, RAB29, RAB42, RAB7A, RABGAP1L, RAC1, RAC2, RACGAP1, RACK1, RAD21, RAD51AP1, RAD51C, RALA, RALB, RALY, RAN, RANBP1, RANGAP1, RAP1B, RAP2B, RARA, RARRES1, RARRES2, RASGRP2, RASSF4, RASSF5, RB1, RBBP7, RBM17, RBM25, RBM8A, RBMX, RBX1, REL, RELB, REPIN1, RFC3, RFC4, RGCC, RGS1, RGS10, RGS18, RGS19, RGS2, RHEB, RHNO1, RHOC, RHOF, RHOG, RHOH, RILPL2, RIPOR2, RMDN3, RMI2, RNASE1, RNASE2, RNASE6, RNASEH2C, RNF144B, RNF149, RNF26, RNPS1, RPA1, RPA2, RPA3, RPL10, RPL10A, RPL11, RPL12, RPL13, RPL13A, RPL14, RPL15, RPL18, RPL18A, RPL19, RPL21, RPL22, RPL23, RPL23A, RPL24, RPL26, RPL27, RPL27A, RPL28, RPL29, RPL3, RPL30, RPL31, RPL32, RPL34, RPL35, RPL35A, RPL36, RPL36A, RPL37, RPL39, RPL39L, RPL4, RPL41, RPL5, RPL6, RPL7, RPL7A, RPL8, RPL9, RPLP0, RPLP1, RPLP2, RPS10, RPS11, RPS12, RPS13, RPS14, RPS15, RPS15A, RPS16, RPS17, RPS18, RPS19, RPS2, RPS20, RPS21, RPS23, RPS24, RPS25, RPS26, RPS27, RPS27A, RPS27L, RPS28, RPS29, RPS3, RPS3A, RPS4X, RPS4Y1, RPS5, RPS6, RPS7, RPS8, RPS9, RPSA, RRAGD, RRM1, RRM2, RSAD2, RSL24D1, RSRP1, RUBCNL, RXRA, S100A10, S100A11, S100A12, S100A4, S100A6, S100A8, S100A9, S100B, S1PR4, SAC3D1, SAE1, SAMD9L, SAMSN1, SARAF, SAT1, SCD, SCIMP, SCIN, SCPEP1, SDC3, SDCBP, SDF2L1, SDS, SEC11A, SEC61B, SEC61G, SEL1L3, SELENOP, SELENOS, SELL, SELPLG, SEPHS2, SEPTIN6, SEPTIN7, SEPTIN9, SERBP1, SERF2, SERP1, SERPINA1, SERPINB1, SERPINB9, SERPINF1, SERPINF2, SERPING1, SET, SFPQ, SFT2D2, SGO1, SGO2, SGPL1, SH3BGRL3, SH3BP1, SH3BP2, SHCBP1, SHTN1, SIDT2, SIGIRR, SIRAL2, SIVA1, SKA1, SKA2, SKIL, SLAMF7, SLAMF8, SLBP, SLC11A1, SLC1A3, SLC1A5, SLC20A1, SLC25A19, SLC25A37, SLC25A5, SLC25A6, SLC2A3, SLC2A5, SLC2A6, SLC31A2, SLC38A6, SLC39A8, SLC40A1, SLC66A3, SLC7A7, SLCO2B1, SLIRP, SMAP2, SMC1A, SMC2, SMC3, SMC4, SMCHD1, SMCO4, SMIM14, SMPDL3A, SMS, SNAPC3, SNCA, SNRNP25, SNRNP40, SNRPB, SNRPD1, SNRPD3, SNRPE, SNRPF, SNRPG, SNX10, SNX18, SNX2, SNX22, SNX3, SNX6, SOAT1, SOCS1, SOCS3, SOD1, SOD2, SOX4, SP110, SPATS2L, SPC24, SPC25, SPCS1, SPCS2, SPI1, SPIB, SPINT2, SPN, SPP1, SPPL2A, SQOR, SQSTM1, SRGN, SRI, SRP19, SRP9, SRSF10, SRSF2, SRSF3, SRSF5, SRSF7, SRSF8, SRSF9, SSBP1, SSH2, SSNA1, SSRP1, ST3GAL5, STAB1, STAT1, STING1, STIP1, STK10, STK17A, STK17B, STK4, STMN1, STMP1, STX10, STX11, STXBP2, SUB1, SULF2, SUMO2, SUMO3, SUN2, SUPT16H, SUSD3, SUZ12, SVIP, SYF2, SYNCRIP, TACC3, TACSTD2, TAGLN2, TAP1, TAP2, TAPBP, TASL, TAX1BP3, TBC1D10C, TCF19, TCF4, TCF7L2, TCIRG1, TCN2, TCP1, TECR, TES, TESC, TEX30, TFDP1, TFEC, TFRC, TGFBI, TIFA, TIMM10, TIMM17B, TIMP1, TIMP2, TK1, TKT, TLE4, TLE5, TMA7, TMBIM4, TMED9, TMEM106C, TMEM107, TMEM109, TMEM14A, TMEM14B, TMEM14C, TMEM160, TMEM176A, TMEM176B, TMEM273, TMPO, TMSB10, TMSB4X, TNFAIP2, TNFRSF1B, TNFSF10, TNFSF13B, TOP2A, TOPBP1, TPGS2, TPI1, TPM3, TPM4, TPPP3, TPT1, TPX2, TRA2B, TRABD, TRADD, TRAF3IP3, TREM1, TREM2, TRIM28, TRIP13, TRIR, TROAP, TSC22D3, TSPAN13, TSPAN14, TSPAN33, TSPAN4, TSPO, TSTD1, TTC14, TTF2, TTYH3, TUBA1A, TUBA1B, TUBA1C, TUBB, TUBB4B, TUBB6, TUBG1, TUT7, TXN, TXNIP, TXNL4A, TYMP, TYMS, UBA52, UBB, UBD, UBE2C, UBE2E3, UBE2I, UBE2J1, UBE2L3, UBE2L6, UBE2N, UBE2R2, UBE2S, UBE2T, UBL7, UBXN1, UCP2, UGCG, UHRF1, UNC119, UQCC2, UQCR10, UQCRB, UQCRH, UQCRQ, USP1, UTRN, VAC14, VAMP5, VAPA, VASP, VAT1, VBP1, VCAN, VCP, VDAC3, VIM, VKORC1, VMO1, VMP1, VOPP1, VPS29, VPS35, VRK1, VSIG4, VSIR, WAC, WARS1, WAS, WDFY4, WDR11, WDR76, WSB1, XAF1, XCR1, XPO1, XRCC5, XRCC6, YBX1, YDJC, YEATS4, YIPF4, YPEL5, YWHAE, YWHAH, YWHAQ, YWHAZ, ZDHHC12, ZEB2, ZFAND5, ZFP36, ZFP36L1, ZFP36L2, ZNF331, ZNF366, ZNF706, ZNF791, ZNFX1, ZWINT

Column: mmc4.xlsx-C-Unnamed_2
Genes (9): C2, CXCL9, HLA-DQA2, IL4R, IRF9, NFATC2, PSMD11, STAT1, TGFBR1

Column: mmc4.xlsx-C-Unnamed_3
Genes (8): C1S, IL6ST, ISG15, ISG20, PIK3R1, PSMD12, PSMF1, SMAD7

Column: mmc4.xlsx-C-Unnamed_4
Genes (7): CFB, IFIT1, OAS2, PSMC2, PSMD1, STAT1, TGFB1

Column: mmc4.xlsx-C-Unnamed_5
Genes (8): C1R, IFI6, IL1R1, MX1, NRAS, PSMD13, RACGAP1, SMURF2

Column: mmc4.xlsx-C-Unnamed_6
Genes (8): CSF2RB, IFIT3, IFNA7, PSMB11, PSMB8, PSMD13, SERPINE1, SMURF1

Column: mmc4.xlsx-C-Unnamed_7
Genes (8): BMPR2, CTSS, IFI35, MMP14, OAS3, PSMA1, SOCS3, VAV2

Column: mmc4.xlsx-C-Unnamed_8
Genes (8): BCL10, IFITM1, IRF7, PSMD4, RAB34, SERPING1, SKIL, STAT3

Column: mmc4.xlsx-C-Unnamed_9
Genes (8): CTSL, IFIT2, IFIT3, OSMR, POMP, PSMA6, RAB35, SKI

Column: mmc4.xlsx-C-Unnamed_10
Genes (8): ACVR1, F5, IL2RG, MX2, OAS2, PSMD6, PSME4, SEC13

Column: mmc4.xlsx-C-Unnamed_11
Genes (8): BAIAP2, IFNGR1, IRF6, MMP13, PMEPA1, PSMD7, RAB3C, TAP1

Column: mmc4.xlsx-C-Unnamed_12
Genes (8): EIF2AK2, F7, FCGR2A, HLA-C, IFNA10, NCOR2, PSMA5, TYK2

Column: mmc4.xlsx-C-Unnamed_13
Genes (8): CTSE, CTSS, IL13RA1, IRF4, PLA2G6, PSMD8, RSAD2, SERPINE1

Column: mmc4.xlsx-C-Unnamed_14
Genes (7): CANX, HLA-B, JUNB, LGMN, MX2, PSMA4, TLR2

Column: mmc4.xlsx-C-Unnamed_15
Genes (8): ACTR3, AZGP1, IFITM3, IFNGR2, IRF1, PLG, PSMA3, SMAD1

Column: mmc4.xlsx-C-Unnamed_16
Genes (8): C1QA, CLEC4M, IL10RB, IRF8, OAS3, PSMA2, PSMD12, SMAD6

Column: mmc4.xlsx-C-Unnamed_17
Genes (8): CASP1, HLA-DRB4, IL6, OASL, PLCG2, PPP1R15A, PSMF1, TNFSF10

Column: mmc4.xlsx-C-Unnamed_18
Genes (8): GZMA, IFNG, IL1R2, IRF9, MAP2K4, MX1, PSMA1, TGIF1

Column: mmc4.xlsx-C-Unnamed_19
Genes (8): ADAM9, CXCL10, FURIN, IL3RA, IRF3, MAPK1, PSME4, RAB10

Column: mmc4.xlsx-C-Unnamed_20
Genes (8): CALM3, DCTN2, IFI44, IFNAR1, PLD2, PSME3, RNASEL, SMAD3

Column: mmc4.xlsx-C-Unnamed_21
Genes (7): BST2, C1QC, FKBP1A, KIF22, NCKAP1L, PSMB10, TNFRSF1A

Column: mmc4.xlsx-C-Unnamed_22
Genes (8): CD1B, GBP2, HCK, MAP3K7, MYD88, PSMB9, TIMP1, XAF1

Column: mmc4.xlsx-C-Unnamed_23
Genes (8): ACVR1B, BMPR1A, CLEC4D, DPP4, PSMB9, PSMD2, SP110, TYK2

Column: mmc4.xlsx-C-Unnamed_24
Genes (7): CSF3R, CTNNB1, IFNA16, KLK1, OASL, PSMD3, RILP

Column: mmc4.xlsx-C-Unnamed_25
Genes (8): DNM2, HIPK2, IFNAR1, ITGB3, KLKB1, MALT1, PSMB8, PSMC6

Column: mmc4.xlsx-C-Unnamed_26
Genes (8): CD59, IFI44L, IFIT1, KLF10, PSMB4, PSMD1, REG1A, TAB1

Column: mmc4.xlsx-C-Unnamed_27
Genes (8): BMP2, CR2, CXCL1, HLA-A, IFITM3, PAK1, PSMC4, SAR1B

Column: mmc4.xlsx-C-Unnamed_28
Genes (8): A2M, DDX60, ENG, GRAP2, IFNA17, MMP15, PSMB3, PSMD9

Column: mmc4.xlsx-C-Unnamed_29
Genes (8): APC, CSF2RA, HLA-G, LAP3, LGALS3BP, PSMC5, PSME1, SHMT2

Column: mmc4.xlsx-C-Unnamed_30
Genes (8): GBP4, HLA-DQB2, IL15RA, OAS1, PPM1A, PSMD14, SPOCK2, SRC

Column: mmc4.xlsx-C-Unnamed_31
Genes (8): F10, IFNA21, IRF8, IRF9, PSMB2, PSMB5, PSMD5, XIAP

Column: mmc4.xlsx-C-Unnamed_32
Genes (8): ACE, CDH1, CTSB, IFI27, PDGFC, PSMB9, PSMD10, PSME1

Column: mmc4.xlsx-C-Unnamed_33
Genes (8): ELMO1, HAX1, ID1, IFI35, PML, PSMC3, PSMC4, SERPINA1

Column: mmc4.xlsx-C-Unnamed_34
Genes (7): ADAR, BAK1, CTSO, IFIH1, LEFTY2, PSMB5, RAET1G

Column: mmc4.xlsx-C-Unnamed_35
Genes (7): CD40LG, CDKN1C, EBI3, HFE, PSME2, TEC, UBE2L6

Column: mmc4.xlsx-C-Unnamed_36
Genes (8): CBLB, IFI27, INHBE, PSMB4, PSMB6, PSMD11, TRIM33, XAF1

Column: mmc4.xlsx-C-Unnamed_37
Genes (8): ADAR, CRLF2, IFNA1, MAP2K7, PDP1, RAB31, SEM1, ULBP2

Column: mmc4.xlsx-C-Unnamed_38
Genes (7): C4BPB, ICAM1, JAK1, LY6E, PSMC1, TJP1, TNFRSF1B

Column: mmc4.xlsx-C-Unnamed_39
Genes (8): CD14, CD1C, CRK, HLA-G, PLEK, PSMB7, SLC20A1, STAT2

Column: mmc4.xlsx-C-Unnamed_40
Genes (8): CDK9, CXCL9, GP9, IFNA2, PSMC2, PSMD7, PTPN1, SEC23A

Column: mmc4.xlsx-C-Unnamed_41
Genes (8): ID3, IFNA14, IFNG, IL10RA, NCKAP1, PLAUR, PSMB6, PTPN2

Column: mmc4.xlsx-C-Unnamed_42
Genes (8): AP3D1, C3, HLA-F, IL1B, NCK1, NOG, PLA2G4A, PSMB8

Column: mmc4.xlsx-C-Unnamed_43
Genes (8): ARID4B, CSF1, F2, KIF3C, MYO10, PSMA6, STAT1, TRIM21

Column: mmc4.xlsx-C-Unnamed_44
Genes (8): CASP4, FBXW11, IFNGR2, IL18R1, IRF5, PSMA7, RAB7A, USP18

Column: mmc4.xlsx-C-Unnamed_45
Genes (8): AP2M1, FCER1A, ID2, IRF7, PSMB1, PTGS2, STX4, TNF

Column: mmc4.xlsx-C-Unnamed_46
Genes (8): ABI1, CTSC, EPSTI1, PF4, PPP1CA, PSMA8, PSMC1, SP100

Column: mmc4.xlsx-C-Unnamed_47
Genes (7): C1S, CXCL13, FCER1G, FOS, HLA-E, SPTBN1, USP15

Column: mmc4.xlsx-C-Unnamed_48
Genes (6): CR1, PSMB7, RIGI, STAT2, ULBP3, WWTR1

Column: mmc4.xlsx-C-Unnamed_49
Genes (7): BCAR3, DUSP6, FAS, HLA-DRB5, IL15, PRKCD, SHFL

Column: mmc4.xlsx-C-Unnamed_50
Genes (7): IFI30, IL17RA, IRF1, NLRC5, SERPINB2, SOS1, THBS1

Column: mmc4.xlsx-C-Unnamed_51
Genes (7): CXCL10, FNTA, GPD2, NMI, PIK3CA, PSMD3, RSAD2

Column: mmc4.xlsx-C-Unnamed_52
Genes (7): CFH, EGR1, HDAC1, HLA-DPA1, IDO1, IL9R, RELA

Column: mmc4.xlsx-C-Unnamed_53
Genes (7): FN1, HFE, HLA-C, IGL, PSMB10, STAM2, UBE2D3

Column: mmc4.xlsx-C-Unnamed_54
Genes (7): CD36, CDC42, CXCL11, IFNA13, LTBP2, PSMB2, TNFRSF12A

Column: mmc4.xlsx-C-Unnamed_55
Genes (7): CA2, IFNB1, ITGB7, PSMC3, PSMD14, RHOA, STAT2

Column: mmc4.xlsx-C-Unnamed_56
Genes (6): HLA-F, HMOX1, IFIT2, PSMB9, SAMHD1, UBE2V1

Column: mmc4.xlsx-C-Unnamed_57
Genes (5): APOBEC3G, HERC6, IFITM2, LEPR, PSMD2

Column: mmc4.xlsx-C-Unnamed_58
Genes (5): CBL, CMPK2, FCN1, IP6K2, RAB5B

Column: mmc4.xlsx-C-Unnamed_59
Genes (6): CD9, GZMK, HLA-DRA, IFNA8, PSMA4, SAMD9L

Column: mmc4.xlsx-C-Unnamed_60
Genes (6): CXCL3, IFNA5, MICA, PDGFB, PPP3R1, RTP4

Column: mmc4.xlsx-C-Unnamed_61
Genes (6): CLU, PDPK1, PSMB10, PSMB8, PTPN2, TGFB1

Column: mmc4.xlsx-C-Unnamed_62
Genes (6): BCAP31, CASP10, MAP3K8, PARP14, PSME2, TRIM56

Column: mmc4.xlsx-C-Unnamed_63
Genes (5): HLA-DPB1, ISG15, ITGA4, LRP1, TNFAIP2

Column: mmc4.xlsx-C-Unnamed_64
Genes (5): CD38, CTSD, IFITM2, PLPP4, SAMHD1

Column: mmc4.xlsx-C-Unnamed_65
Genes (6): ACTR1A, IFNAR2, JUN, PLSCR1, PSMC5, S100A9

Column: mmc4.xlsx-C-Unnamed_66
Genes (5): IFNA6, MICB, SHC1, SOCS1, WAS

Column: mmc4.xlsx-C-Unnamed_67
Genes (6): ACVRL1, BRPF3, CASP1, FGR, IKBKE, SEC24D

Column: mmc4.xlsx-C-Unnamed_68
Genes (6): CYBB, ICAM1, IFNA4, PIM1, PLAT, WIPF3

Column: mmc4.xlsx-C-Unnamed_69
Genes (5): CDA, DCTN3, IRF2, TNFRSF21, WARS1

Column: mmc4.xlsx-C-Unnamed_70
Genes (5): FCGR1A, MT3, PIK3R5, PSMA7, PSME1

Column: mmc4.xlsx-C-Unnamed_71
Genes (5): CASP7, GAB2, GRB2, HLA-A, ISG20

Column: mmc4.xlsx-C-Unnamed_72
Genes (5): HSP90AB1, IRF1, IRF2, PRSS36, SEC24C

Column: mmc4.xlsx-C-Unnamed_73
Genes (5): DNTT, MR1, PFN1, PSMA5, TRIM14

Column: mmc4.xlsx-C-Unnamed_74
Genes (5): CSF2, FCGR1A, GZMB, NCF2, VAV1

Column: mmc4.xlsx-C-Unnamed_76
Genes (5): CALM3, PSMA2, PTPN11, SOCS3, ZEB1

Column: mmc4.xlsx-C-Unnamed_77
Genes (5): CASP5, CYBA, IL12RB1, JAK2, PSMD4

Column: mmc4.xlsx-C-Unnamed_78
Genes (5): CCR1, HLA-DMA, IRF1, PDIA3, PSMA3

Column: mmc4.xlsx-C-Unnamed_79
Genes (5): CNTFR, CPQ, PARP12, PIK3R2, PSME3

Column: mmc4.xlsx-C-Unnamed_80
Genes (5): CD36, CDK5R1, PLA2G2A, PSMC6, TNFAIP6

Column: mmc4.xlsx-C-Unnamed_81
Genes (5): ATOX1, CXCL9, DYNC2LI1, PIK3CB, TRIM26

Column: mmc4.xlsx-C-Unnamed_82
Genes (5): CD44, HRAS, PIK3CA, RAB32, VCAM1

Column: mmc4.xlsx-C-Unnamed_83
Genes (5): CD1D, CD274, IL7, PSMB11, TMPRSS6

Column: mmc4.xlsx-C-Unnamed_84
Genes (5): CIITA, CPM, CXCL11, DYNC1I2, UBE2N

Column: mmc4.xlsx-C-Unnamed_86
Genes (5): CALM1, HLA-DOA, LTB, NFATC3, SELP

Column: mmc4.xlsx-C-Unnamed_87
Genes (5): DOCK9, GPR18, IL17RB, PSMD6, SH3GL2

Column: mmc4.xlsx-C-Unnamed_88
Genes (5): CD36, FPR1, KYNU, PSMB3, PTK2

Column: mmc5.xlsx-C-Unnamed_2
Caption: with a small number of cells distinguished by cell-cycle progression (Figures 4A and 4B; **Table S4**)  Table S4. Differential expression results for all tumor clusters, differential expression results comparing TP1 and TP2 cells, and published gene signatures for GSEA, related to Figure 4
Genes (8): ACSS2, ELOVL7, LHX1, NDUFS3, STAT1, TAP1, THY1, VEGFA

Column: mmc5.xlsx-C-Unnamed_3
Genes (8): ALOX15, GCK, ISG15, KDR, NCF2, NPHP3, RCC2, UQCRB

Column: mmc5.xlsx-C-Unnamed_4
Genes (8): DLG1, ESM1, HIPK1, IFIT1, MLYCD, NDUFS2, PGK2, TAP2

Column: mmc5.xlsx-C-Unnamed_5
Genes (8): GCNT4, LAMA5, MGST2, MR1, MX1, PECAM1, PGK1, SDHA

Column: mmc5.xlsx-C-Unnamed_6
Genes (8): ANGPTL4, CTNNBIP1, HACD3, IFIT3, PDHB, PSMC5, UQCRC1, WHAMM

Column: mmc5.xlsx-C-Unnamed_7
Genes (8): CD34, DLC1, GGT1, IFI35, NDUFA9, NOG, PDHA1, PSME2

Column: mmc5.xlsx-C-Unnamed_8
Genes (7): ELOVL5, IRF7, NDUFS4, PDHA2, PDPK1, PSMA4, WNT4

Column: mmc5.xlsx-C-Unnamed_9
Genes (7): HSD17B8, IFIT2, NDUFS1, PGM2, SEC24C, SIX1, TAOK2

Column: mmc5.xlsx-C-Unnamed_10
Genes (7): ACTN1, AOPEP, HLA-A, NDUFA2, OAS2, PGF, TPI1

Column: mmc5.xlsx-C-Unnamed_11
Genes (7): ACSS1, ARHGEF7, CD36, GCNT1, NDUFS8, RNPEPL1, TAP1

Column: mmc5.xlsx-C-Unnamed_12
Genes (7): EIF2AK2, FBP1, PDIA3, PRKAG3, SDHB, TBCD, WNT11

Column: mmc5.xlsx-C-Unnamed_13
Genes (7): ACACB, ADH1B, CTTN, CYBA, IRX1, NNT, RSAD2

Column: mmc5.xlsx-C-Unnamed_14
Genes (7): ATP5PO, FOXJ1, HK2, JUP, MX2, PSMA2, XBP1

Column: mmc5.xlsx-C-Unnamed_15
Genes (7): ADH1C, ATP5MC3, HOXA11, IRF1, PSME3, SCD5, SMAD7

Column: mmc5.xlsx-C-Unnamed_16
Genes (7): DCHS1, FADS1, HK1, NDUFS7, OAS3, PSMA7, ZNF703

Column: mmc5.xlsx-C-Unnamed_17
Genes (7): ATP5F1A, BCAP31, HK3, PRKAG2, RAMP2, SIX2, TNFSF10

Column: mmc5.xlsx-C-Unnamed_18
Genes (7): ACOT7, ADH4, HNF1A, IRF9, NDUFV1, PIP5K1A, PSMB10

Column: mmc5.xlsx-C-Unnamed_19
Genes (7): ACSM3, ACTN2, COX5B, CXCL10, PGAM2, PSMA5, SALL1

Column: mmc5.xlsx-C-Unnamed_20
Genes (7): ADH5, DLG5, FA2H, IFI44, PSMA3, SHH, UQCRH

Column: mmc5.xlsx-C-Unnamed_21
Genes (7): BCL2, BST2, CYBB, FCER1A, HNF1B, NDUFA1, PGAM1

Column: mmc5.xlsx-C-Unnamed_22
Genes (7): ADH1A, ATP5F1C, BCL2, FADS2, PSMD4, PTK2B, XAF1

Column: mmc5.xlsx-C-Unnamed_23
Genes (7): ACACA, ALDOC, ARHGAP6, ATP5F1B, FCGR1A, SP110, TCF21

Column: mmc5.xlsx-C-Unnamed_24
Genes (7): ALDH7A1, COX7B, FGF2, OASL, PTGS2, PTPRK, SEC24D

Column: mmc5.xlsx-C-Unnamed_25
Genes (7): ACTN3, CITED1, LDHAL6B, PSMB11, PSMB8, SDHD, SPHK1

Column: mmc5.xlsx-C-Unnamed_26
Genes (7): AJUBA, CYCS, GGT6, HLA-B, IFI44L, PKLR, WNT1

Column: mmc5.xlsx-C-Unnamed_27
Genes (6): IFITM3, LDHAL6A, NDUFA6, PIP5K1C, PTGDS, SOX4

Column: mmc5.xlsx-C-Unnamed_28
Genes (7): DDX60, ENO1, LOC102724197, NDUFAB1, PSMC6, SMO, VCL

Column: mmc5.xlsx-C-Unnamed_29
Genes (7): ADAMTS16, COX8A, FERMT2, LGALS3BP, NCF1, PKM, TECR

Column: mmc5.xlsx-C-Unnamed_30
Genes (7): ACO2, B2M, GBP4, PFKP, PKD2, PLP1, SORBS1

Column: mmc5.xlsx-C-Unnamed_31
Genes (7): ATP5MC1, BPGM, ERAP1, FADS6, HES5, IRF8, ITGA2

Column: mmc5.xlsx-C-Unnamed_32
Genes (7): CYC1, GGTLC1, MYC, PCK2, PSMB9, TAPBP, TESK2

Column: mmc5.xlsx-C-Unnamed_33
Genes (7): MSMO1, NCF4, NDUFB6, PCK1, PML, RHOD, WT1

Column: mmc5.xlsx-C-Unnamed_34
Genes (7): ALDH1B1, ATP5F1E, CTNNB1, HOXD11, IFIH1, PSMD6, THNSL2

Column: mmc5.xlsx-C-Unnamed_35
Genes (7): ABCB9, ALDH2, COX5A, PECR, SOX8, TRIP6, UBE2L6

Column: mmc5.xlsx-C-Unnamed_36
Genes (6): ALDH3A1, IFI27, PBX1, PSMA8, TBXAS1, UQCRC2

Column: mmc5.xlsx-C-Unnamed_37
Genes (6): ADAR, AKR1A1, CD207, COX6A1, FAXDC2, PAX8

Column: mmc5.xlsx-C-Unnamed_38
Genes (6): ATP5F1D, FBP2, GDNF, LTA4H, LY6E, PSMB1

Column: mmc5.xlsx-C-Unnamed_39
Genes (6): COX6C, DEGS1, PAX2, PFKM, PSMD8, STAT2

Column: mmc5.xlsx-C-Unnamed_40
Genes (6): ATP5PF, CXCL9, FGF8, GGTLC2, PFKL, PSMB3

Column: mmc5.xlsx-C-Unnamed_41
Genes (6): IL10RA, LDHC, NDUFB3, PRKX, PSMB9, PTGES2

Column: mmc5.xlsx-C-Unnamed_42
Genes (6): GAPDH, GATA3, IDH3B, PLA2G4A, PSMD1, PTGS1

Column: mmc5.xlsx-C-Unnamed_43
Genes (6): ENO3, ITGB5, OGDH, PRKAG1, PTCH1, TRIM21

Column: mmc5.xlsx-C-Unnamed_44
Genes (6): ACSF3, ENO2, GCNT3, ITGAV, NDUFB8, USP18

Column: mmc5.xlsx-C-Unnamed_45
Genes (6): AKR1C3, CALR, PGAM4, PTGS2, SMAD4, SURF1

Column: mmc5.xlsx-C-Unnamed_46
Genes (6): ADH7, COX6B1, CTNNB1, EPSTI1, MGLL, PSMA6

Column: mmc5.xlsx-C-Unnamed_47
Genes (6): ADH6, BMP4, C1S, NDUFB5, PRKAB2, PSME4

Column: mmc5.xlsx-C-Unnamed_48
Genes (6): COXFA4, EDN2, GPC3, LDHB, RIGI, SAR1B

Column: mmc5.xlsx-C-Unnamed_49
Genes (6): ABCB1, ALDH1A3, ALOX15B, IL15, ILK, NDUFB1

Column: mmc5.xlsx-C-Unnamed_50
Genes (6): ACLY, ALDH3B1, BMP2, COX4I1, NLRC5, SEC24B

Column: mmc5.xlsx-C-Unnamed_51
Genes (6): ALDH3B2, ALOX5AP, COX7C, GLI3, NMI, PSMB4

Column: mmc5.xlsx-C-Unnamed_52
Genes (6): ALDH9A1, GZF1, IDO1, PNPLA8, PSMB8, UQCRFS1

Column: mmc5.xlsx-C-Unnamed_53
Genes (6): ALDH3A2, NPNT, PLA2G1B, PSMB10, PSMD13, SDHC

Column: mmc5.xlsx-C-Unnamed_54
Genes (6): ACSL3, ATP6V1F, CXCL11, GALM, SEC31A, WNT7B

Column: mmc5.xlsx-C-Unnamed_55
Genes (6): ABCB4, ALDOA, COX7A2, ELOVL4, FMN1, ITGB7

Column: mmc5.xlsx-C-Unnamed_56
Genes (6): DLD, FOXD1, HACD2, PSMF1, SAMHD1, SUCLG1

Column: mmc5.xlsx-C-Unnamed_57
Genes (6): DLAT, FASN, HERC6, IRX3, NDUFS6, PSMC2

Column: mmc5.xlsx-C-Unnamed_58
Genes (6): ALDOB, CMPK2, NDUFA7, PSMA1, PTGES, SOX9

Column: mmc5.xlsx-C-Unnamed_59
Genes (6): FH, G6PC2, HLA-C, OXSM, SAMD9L, WNT9B

Column: mmc5.xlsx-C-Unnamed_60
Genes (6): AGTR2, HACD4, LDHA, NDUFV2, RTP4, SEC13

Column: mmc5.xlsx-C-Unnamed_61
Genes (6): CALB1, ELOVL3, G6PC1, OXA1L, PSMD12, PTPN2

Column: mmc5.xlsx-C-Unnamed_62
Genes (6): CANX, ELOVL1, NDUFC1, PARP14, PGM1, VANGL2

Column: mmc5.xlsx-C-Unnamed_63
Genes (6): ACSS2, AZGP1, GPI, KLHL3, TNFAIP2, UQCR11

Column: mmc5.xlsx-C-Unnamed_64
Genes (5): ABCB5, IFITM2, NDUFA5, PKD1, QKI

Column: mmc5.xlsx-C-Unnamed_65
Genes (5): CBR4, CS, FAT4, FCER1G, PLSCR1

Column: mmc5.xlsx-C-Unnamed_66
Genes (5): ATP6V1G1, ELOVL2, FGF1, PSMC1, SOCS1

Column: mmc5.xlsx-C-Unnamed_67
Genes (5): ATP5PB, CASP1, IRX2, PRKAA1, PSMD10

Column: mmc5.xlsx-C-Unnamed_68
Genes (5): HCCS, ICAM1, PRXL2B, PSMD5, WNK4

Column: mmc5.xlsx-C-Unnamed_69
Genes (5): HADHB, HES1, PRKAA2, SEC24A, WARS1

Column: mmc5.xlsx-C-Unnamed_71
Genes (5): ACSS1, GREM1, HLA-E, ISG20, PDHA1

Column: mmc5.xlsx-C-Unnamed_72
Genes (5): AGMO, AHI1, ERAP2, IRF2, NDUFA8

Column: mmc5.xlsx-C-Unnamed_73
Genes (5): DLD, LIPC, PSMD2, TRIM14, WNT6

Column: mmc5.xlsx-C-Unnamed_74
Genes (5): CH25H, FCGR1A, OPA1, OSR1, PSMD7

Column: mmc5.xlsx-C-Unnamed_76
Genes (5): ATP5ME, HLA-F, LAMA5, MCAT, SOCS3

Column: mmc5.xlsx-C-Unnamed_77
Genes (5): JAK2, PDGFRB, PDHB, PSMD14, SYK

Column: mmc5.xlsx-C-Unnamed_78
Genes (5): ATP5MF, BRCA1, HLA-DMA, LRRK2, PSMB2

Column: mmc5.xlsx-C-Unnamed_79
Genes (5): IFI30, LGR4, LTC4S, NDUFB7, PARP12

Column: mmc5.xlsx-C-Unnamed_80
Genes (5): FRAS1, IDH2, LIPT2, PSMD3, TNFAIP6

Column: mmc5.xlsx-C-Unnamed_81
Genes (5): EYA1, HFE, MIF, MTX2, TRIM26

Column: mmc5.xlsx-C-Unnamed_82
Genes (5): FGF10, MECR, PSMB6, VCAM1, VDAC3

Column: mmc5.xlsx-C-Unnamed_83
Genes (5): CD274, GGT5, MDH1, PSMB7, TACSTD2
